Paper: PMC6373011
Source: Rummagene, which extracts columns of genes from supplementary tables. Genes are given as human symbols even where the study used another organism, and not in the table's order.

Column: 13058_2019_Article_1114.nxml--Gene
Caption: cancer metastasis by shaping lung niches, we found upregulated genes only in lung metastatic 4T**1**  Upregulation secretory factors in 4T1 tumors in the lungs of miceHGFVEGFET-1IGF1TGFb2LTFPDGFB
Genes (7): CCL4, WNT10A, CCL1, CCL5, WNT4, IL33, WNT6

Column: 13058_2019_Article_1114.nxml--Gene_1
Caption: cancer metastasis by shaping lung niches, we found upregulated genes only in lung metastatic 4T**1**  Upregulation secretory factors in 4T1 tumors in the lungs of miceHGFVEGFET-1IGF1TGFb2LTFPDGFB
Genes (7): CXCL12, MMP15, MMP8, CXCL10, CXCL17, CXCL9, MMP7

Column: 13058_2019_Article_1114.nxml--Gene_2
Caption: cancer metastasis by shaping lung niches, we found upregulated genes only in lung metastatic 4T**1**  Upregulation secretory factors in 4T1 tumors in the lungs of miceHGFVEGFET-1IGF1TGFb2LTFPDGFB
Genes (9): FGF18, TNFSF13B, TNF, FGF4, TNFSF10, FGF10, GDF15, GDF5, FGF1

Column: 13058_2019_Article_1114.nxml--Gene_3
Caption: cancer metastasis by shaping lung niches, we found upregulated genes only in lung metastatic 4T**1**  Upregulation secretory factors in 4T1 tumors in the lungs of miceHGFVEGFET-1IGF1TGFb2LTFPDGFB
Genes (5): HGF, VEGFA, PDGFB, IGF1, LTF
